Paper: PMC6500872
Source: Rummagene, which extracts columns of genes from supplementary tables. Genes are given as human symbols even where the study used another organism, and not in the table's order.

Column: cmar-11-3721.nxml--Associated_gene_s
Caption: 0. The rest of the pathogenic and likely pathogenic germline mutations were detailed in **Table S1**  Summary of other detected pathogenic or likely pathogenic germline mutationsAPCATMBARD1BLMBRCA2BRIP1CDK4CHEK2EPCAMFHHNF1AMLH1MSH2MSH6MUTYHPMS2PTENTP53TSHR
Genes (11): APC ATM AXIN2 BLM CDH1 CDKN2A MUTYH PTCH1 PTEN STK11 TP53

Column: cmar-11-3721.nxml--Gene
Genes (19): APC ATM BARD1 BLM BRCA2 BRIP1 CDK4 CHEK2 EPCAM FH HNF1A MLH1 MSH2 MSH6 MUTYH PMS2 PTEN TP53 TSHR
